Source: Rummagene, which extracts columns of genes from supplementary tables. Genes are given as human symbols even where the study used another organism, and not in the table's order.

Genes (15): AR, EDA2R, FGFR1, FGFR2, FOXA1, GRHL2, HEPH, HOXB13, LAS1L, MSN, NCOA2, OPHN1, VSIG4, ZC3H12B, ZC4H2
Column: 42003_2023_4795_MOESM4_ESM.xlsx-Figure_2b-Gene
Caption: derived from public resources. These resources are provided within the article and as follows. (**1**)  Supplementary Data 1

Genes (1146): AADAT, ABAT, ABCC11, ABCC6, ABHD1, ABHD10, ABHD12, ACAA1, ACACA, ACADL, ACADSB, ACAT2, ACBD5, ACE, ACER1, ACOT12, ACOT13, ACOT8, ACOX1, ACOX3, ACOXL, ACP3, ACP4, ACP5, ACSM1, ACSS1, ADAM2, ADAM7, ADCY1, ADGB, ADI1, ADM2, ADPRM, ADRB1, ADRB2, AFDN, AFF3, AFG1L, AGA, AGBL5, AKAP3, AKAP7, ALAD, ALDH1A3, ALDH3A2, ALDH6A1, ALDH7A1, ALDH9A1, ALKBH3, ALOX12B, ALOX15B, AMACR, AMOT, AMTN, ANG, ANKDD1B, ANKRD30BL, ANKRD66, ANO4, ANO7, ANP32A, ANPEP, ANXA3, AOC1, AP1S1, AP3S2, APELA, APOF, APPL2, AQP11, AQP4, AR, ARFGEF3, ARG2, ARHGAP6, ARHGEF37, ARID3C, ARMCX5, ARMCX6, ARPIN, ARRB1, ARSD, ASAH2, ASAH2B, ASIC5, ASTN2, ATP2A1, ATP2C1, ATP6AP1, ATP6V0E2, ATP6V1E2, ATP8A1, ATP8A2, ATXN7L3B, AUH, AXDND1, AZGP1, B3GAT1, BAIAP2, BAIAP2L2, BANK1, BBS4, BCAM, BCAS1, BCAS3, BCDIN3D, BDH1, BEND4, BEST3, BIK, BKGD, BLOC1S6, BLVRB, BMP8A, BMPR1B, BNIP3, BRCC3, BRINP3, BSCL2, BTRC, C11orf52, C19orf81, C1QTNF9, C1QTNF9B, C1orf115, C1orf116, C1orf53, C1orf56, C1orf87, C20orf144, C22orf42, C2orf72, C4orf50, C6orf118, C6orf52, C6orf58, C7orf25, C9orf152, CA4, CAB39L, CACNA1B, CACNA2D2, CACNG4, CADM1, CALN1, CAMK1, CAMK2B, CANT1, CAPN5, CAPSL, CARTPT, CASR, CASZ1, CATIP, CBFA2T2, CBLN2, CBR1, CBS, CBX4, CCDC112, CCDC149, CCDC15, CCDC169, CCDC68, CCDC74B, CCDC83, CCK, CCSAP, CD177, CD320, CD38, CDH1, CDH18, CDH22, CDKL5, CDX2, CEACAM18, CEACAM20, CELF4, CENPS, CENPX, CEP15, CEP89, CERS4, CFAP100, CFAP206, CFAP263, CFAP276, CFAP299, CFAP47, CFAP57, CFAP65, CFAP69, CFAP74, CFAP77, CFC1, CHAF1A, CHDH, CHID1, CHKA, CHMP5, CHRM1, CHRNA2, CHTF8, CIMAP3, CIMIP1, CINP, CLDN25, CLDN3, CLDN34, CLGN, CLUL1, CMBL, CNMD, CNPY3, CNTNAP2, COA3, COBL, COBLL1, COG5, COL23A1, COL26A1, COL2A1, COL9A1, COPZ1, CORO1B, CPAMD8, CPE, CPEB3, CPLX3, CPNE4, CPT2, CRACR2A, CREB3L4, CRISP2, CRISPLD1, CRYBA2, CRYL1, CST1, CST4, CST9, CTNNBIP1, CTNND2, CTPS2, CUTA, CUX2, CWH43, CYB561, CYP27A1, CYP39A1, CYP3A43, CYP4F2, DACH2, DACT2, DAGLA, DBI, DBT, DCAF11, DCLRE1A, DCXR, DDAH1, DEFB132, DEPDC1, DEPDC4, DEUP1, DHDH, DHRS7, DHTKD1, DIPK1C, DISP3, DLGAP1, DLGAP2, DMRTA1, DMTN, DMXL1, DNAAF8, DNAH7, DNAH9, DNAI1, DNAI7, DNALI1, DNASE2, DNASE2B, DOP1B, DPP4, DPY30, DPYS, DRC3, DRC9, DYDC2, DYNLL2, EAF2, EBP, ECH1, ECHDC3, ECHS1, ECI2, EDN3, EFCAB12, EGF, EHHADH, EIF2AK1, EIF2AK4, ELAC1, ELAPOR1, ELFN2, ELK4, ELMOD2, ELOVL2, ELOVL4, ELOVL7, ELP6, EMB, EML5, EMP2, ENHO, ENPP5, ENTPD2, EPB41L4B, EPHA10, EPHA5, EPHX2, EPN1, ERG28, ERGIC1, ERLIN2, ERP29, ESRRG, ETFB, EXOC7, EXTL2, FAAH, FAM111A, FAM117B, FAM135A, FAM13C, FAM162A, FAM174B, FAM217B, FAM221B, FAM241B, FAM47C, FAM47E, FAM81A, FAM81B, FBN3, FBXL8, FBXO16, FBXO25, FBXO36, FBXO42, FCN2, FECH, FEV, FGF22, FHDC1, FKBP3, FLNB, FMC1, FN3K, FOCAD, FOLH1, FOXA1, FOXA2, FOXB2, FOXN4, FOXRED2, FRAS1, FRAT1, FRMD4B, FRMPD1, FRMPD2, FTCD, FUCA1, FYB2, FZD9, GABRB3, GABRG3, GABRQ, GALNT11, GCAT, GCNT1, GCNT2, GCSAML, GGACT, GGPS1, GGT1, GGTLC1, GGTLC2, GHR, GINS2, GJA3, GJB1, GJD4, GK5, GLB1L2, GLB1L3, GLMP, GLO1, GLOD4, GLOD5, GLRX2, GLUD1, GLYATL1, GLYATL1B, GMNC, GMPR, GNG4, GNMT, GOLGB1, GOLM1, GP2, GPER1, GPR107, GPR148, GPR158, GPR160, GPT2, GPX5, GREB1, GRIN1, GRIN3A, GRK3, GRXCR2, GSR, GSTT2B, GSTT4, GSTZ1, GTF3C1, GUCD1, GUCY2D, H1-0, H2AC11, H2AC6, H2AJ, H2BC12, H3-7, H3C6, H4C14, H4C16, H4C8, HDHD2, HERC6, HERPUD1, HGD, HHLA2, HID1, HINT2, HLCS, HMG20B, HMGCL, HMGN5, HOMER2, HOXA13, HOXB13, HOXD1, HPN, HRH3, HSH2D, HYDIN, HYLS1, IDH1, IDNK, IFNLR1, IGSF5, IHH, IL17RC, IL31RA, IL5RA, IMPACT, INHBC, INSM1, IQGAP2, IRX4, IRX6, ISCA2, ITIH6, ITLN2, IVD, IYD, JAKMIP1, JAKMIP3, KATNIP, KBTBD11, KBTBD7, KCNC1, KCNC2, KCNH6, KCNJ11, KCNJ6, KCNN2, KDELR3, KDM4E, KIAA0319, KIAA0319L, KIAA1210, KIAA1549, KIF1A, KIF5C, KLB, KLHDC9, KLHL12, KLHL22, KLHL32, KLK1, KLK15, KLK2, KLK3, KLK4, KLK9, KREMEN2, KYAT1, L2HGDH, LANCL2, LDHD, LDLRAD1, LGALSL, LHFPL3, LIM2, LIX1, LMAN1L, LMO7, LMX1B, LOC102724197, LONP2, LRATD1, LRBA, LRFN1, LRP2, LRRC14B, LRRC18, LRRC26, LRRC46, LRRC63, LRRC7, LRRC75B, LRRC9, LRRIQ1, LRTOMT, LSAMP, LSS, LUZP2, LYPLAL1, LYSET, MAF, MAGEA12, MAGEB17, MAGED1, MAGED2, MAJIN, MANEAL, MAP3K19, MAP3K4, MAP7D2, MAPK10, MAPK8IP2, MAZ, MBLAC1, MBOAT2, MCCC1, MCCC2, MCEE, MEAF6, MED12L, MEIG1, MESP1, MESP2, METTL27, MIA3, MIMS2, MIOS, MIOX, MIPEP, MLEC, MLPH, MMAB, MME, MMP26, MOGAT2, MORN2, MPC2, MPI, MPND, MPPED1, MRPL40, MRPL41, MRPL48, MRPL57, MRPS34, MS4A8, MSMB, MTERF4, MTHFS, MTX2, MVK, MYBPC1, MYH15, MZB1, MZT2A, NAA38, NAAA, NAGLU, NALF2, NAP1L2, NCAPD3, NCBP2L, NCMAP, NDRG1, NDRG3, NDUFB11, NECAB3, NEDD4L, NEFH, NFIB, NFIX, NHERF2, NIPAL3, NIPSNAP1, NKAIN1, NKX3-1, NKX6-3, NLRP8, NLRP9, NME5, NMRAL1, NMUR2, NOX5, NPY, NPY4R, NRL, NSUN7, NT5DC1, NTNG2, NUDT12, NUDT16L1, NUDT18, NUPR2, NWD1, NXPH4, OARD1, OC90, OCEL1, OPHN1, OPRK1, OR10H1, OR14C36, OR14I1, OR1C1, OR2C1, OR2C3, OR2G6, OR2L13, OR2L2, OR2T33, OR2T35, OR2T4, OR2T8, OR4Q3, OR51A7, OR51D1, OR51E1, OR51E2, OR51F2, OR51S1, OR5H6, OR7C1, ORC5, ORM2, ORMDL3, OSBPL6, OSCP1, OTX1, OXTR, P2RY1, P3H2, PABPC1L2A, PABPC1L2B, PACSIN1, PACSIN2, PACSIN3, PAFAH2, PAH, PAIP2B, PAK1IP1, PAK4, PALS1, PAOX, PAQR4, PARP11, PASK, PAX9, PBOV1, PC, PCDHA11, PCLO, PCNX4, PCSK1N, PCYT2, PDE11A, PDE8B, PDE9A, PDILT, PDSS2, PEBP1, PEBP4, PECR, PEMT, PEX10, PEX11A, PEX11G, PEX7, PFN2, PGM3, PHACTR4, PHAF1, PHF21B, PHGDH, PHKB, PHOSPHO2, PHYHIPL, PICK1, PIERCE2, PIGH, PIK3CB, PIRT, PITHD1, PKIB, PKMYT1, PKP1, PLA2G12A, PLA2G4F, PLA2G7, PLEKHG4B, PLEKHH1, PLGRKT, PLPP4, PLPP5, PLPP6, PLPPR1, PM20D2, PMEPA1, PMM1, PNPLA4, PNPLA7, PODXL2, POLN, POLR2G, PON1, POTEE, POTEG, POTEH, POTEI, POTEM, POU5F1B, PPCS, PPEF1, PPM1E, PPM1H, PPP1R13B, PPP1R7, PPP3CA, PRAC1, PRAC2, PRDM8, PRIM2, PRKCD, PRKCZ, PRKG2, PROB1, PROP1, PROSER2, PRR18, PRRT3, PRSS8, PRXL2A, PSAT1, PSD4, PTGR2, PTPN20, PTPRJ, PTPRN2, PXMP2, PXMP4, PYM1, QDPR, R3HDM2, RAB1B, RAB27B, RAB39B, RAB3B, RAB3D, RAB3IP, RAB4A, RAB6C, RAB6D, RABEP2, RAC3, RAD51C, RALGPS2, RAP1GAP, RASL10A, RBM47, RCAN3, RDH11, RDH12, REEP6, REPS2, RERE, RETSAT, RFPL1, RFPL2, RGSL1, RHNO1, RIBC2, RIDA, RIMBP3, RIMKLA, RIMS1, RITA1, RLN1, RLN2, RNASE12, RNF185, RNF187, RNF224, RNF225, RNLS, ROPN1B, RPGRIP1, RPS4Y2, RPS6KA6, RPS6KC1, RS1, RSPH1, RSPH3, RTCA, RTL10, RTN1, RWDD2A, SANBR, SAPCD2, SARAF, SARDH, SAXO1, SAYSD1, SCAMP5, SCAND3, SCD, SCGB1D2, SCGN, SCIN, SCP2, SDHAF3, SDSL, SEC11C, SEC22C, SELENOV, SEMA3D, SEMA4G, SEZ6L2, SFTPA2, SFXN2, SH3BGRL2, SHANK2, SHISA6, SHISA9, SHLD1, SHLD2, SHROOM2, SHTN1, SI, SIAE, SIDT2, SIL1, SIM2, SIX6, SKIC8, SLC12A2, SLC12A8, SLC13A3, SLC15A1, SLC15A2, SLC16A8, SLC16A9, SLC1A4, SLC1A6, SLC22A10, SLC22A17, SLC22A3, SLC22A31, SLC23A1, SLC25A1, SLC25A18, SLC26A3, SLC26A5, SLC2A10, SLC2A5, SLC30A10, SLC30A4, SLC33A2, SLC34A3, SLC35A1, SLC35E3, SLC35F3, SLC37A4, SLC38A11, SLC39A10, SLC39A9, SLC43A1, SLC45A3, SLC52A3, SLC5A8, SLC6A11, SLC6A13, SLC6A19, SLC7A13, SLC7A4, SLC9A2, SLCO1A2, SLCO5A1, SMCO3, SMCO4, SMDT1, SMIM14, SMIM21, SMIM24, SMIM7, SMS, SNAP91, SNRNP25, SNRPN, SNTN, SNX4, SOFU1, SOHLH2, SORD, SOX14, SP5, SP8, SPAG6, SPATA17, SPATA24, SPATA45, SPATC1L, SPATS1, SPDEF, SPECC1, SPHK2, SPINK8, SPINK9, SPP2, SPR, SPTBN2, SS18L2, ST8SIA6, STAMBP, STEAP1, STEAP2, STK16, STOML3, STPG1, STXBP5, STXBP6, SUFU, SULT2B1, SUMF2, SUOX, SUPT3H, SURF1, SVIP, SYNE4, SYNGR4, SYT13, SYT14, SYT16, SYT17, SYT7, TAB3, TADA3, TAFA4, TAOK3, TARBP1, TAT, TBC1D4, TBC1D9, TBL1XR1, TBL1Y, TCAF1, TCEA3, TCERG1L, TCTA, TCTN2, TDP2, TDRD5, TECPR1, TEKT4, TENM1, TENT5D, TESK2, TEX14, TEX264, TFDP2, TFF3, TFPT, TGM3, THNSL2, THOP1, THSD7B, THTPA, THUMPD1, TIGD6, TIMD4, TINCR, TM7SF2, TMCC1, TMCC3, TMCO4, TMEFF2, TMEM121B, TMEM125, TMEM132D, TMEM135, TMEM141, TMEM14B, TMEM14C, TMEM17, TMEM178B, TMEM187, TMEM192, TMEM210, TMEM220, TMEM223, TMEM232, TMEM254, TMEM256, TMEM268, TMEM38A, TMEM63C, TMEM79, TMEM9, TMEM98, TMPRSS2, TMSB15A, TNFRSF19, TOM1L1, TOM1L2, TPD52, TRAM1L1, TRAPPC13, TRAPPC6A, TRIM24, TRIM3, TRIM58, TRIQK, TRPC7, TRPM4, TRPM8, TRPV5, TRPV6, TSC22D3, TSPAN6, TSPAN8, TSPYL4, TSTD1, TTC12, TTC36, TTC38, TTC39A, TTC6, TTC8, TTK, TTLL1, TTLL2, TTR, TUBA3D, TUSC3, TUT7, TXNDC16, TXNRD2, TYW1B, UBL7, UCN3, UHRF2, UMAD1, UMOD, UMODL1, UNC13B, UNC5D, UNC80, UNC93A, UPK3A, UQCC3, USP18, VIPR1, VMAC, VPS26B, VPS54, VTI1B, VWA3B, WDR93, WFDC12, WIF1, WIPI2, WNK4, XKR5, YBEY, YBX2, YIPF1, YIPF3, ZBBX, ZBTB10, ZBTB20, ZDHHC14, ZG16B, ZIC3, ZMAT4, ZMAT5, ZMYND12, ZNF213, ZNF233, ZNF30, ZNF350, ZNF462, ZNF532, ZNF563, ZNF589, ZNF613, ZNF614, ZNF615, ZNF649, ZNF652, ZNF674, ZNF680, ZNF697, ZNF75D, ZNF761, ZNF772, ZNF789, ZNF813, ZNF821, ZNF827, ZNF844, ZP1, ZSCAN1, ZSCAN2, ZYG11A
Column: 42003_2023_4795_MOESM4_ESM.xlsx-Figure_3b-Unnamed_1
Caption: derived from public resources. These resources are provided within the article and as follows. (**1**)  Supplementary Data 1

Genes (2230): AAAS, AACS, AAGAB, AAMP, AAR2, AARS1, ABCA3, ABCB6, ABCF2, ABCF3, ABHD11, ABHD12, ABHD14B, ABHD17A, ABHD17B, ABHD2, ABITRAM, ABL1, ACACA, ACAD8, ACADL, ACBD3, ACLY, ACO2, ACOT8, ACOX1, ACP3, ACSL3, ACSM3, ACTG1, ACTR1B, ACTR8, ACVR1B, ACY1, ADAM15, ADCK2, ADD1, ADI1, ADIPOR1, ADIPOR2, ADNP, ADNP2, ADO, ADPRS, ADRB2, ADRM1, AFF4, AFG3L2, AFMID, AGBL5, AGPAT3, AGTRAP, AHCY, AHCYL1, AHSA1, AIFM1, AIMP2, AIRIM, AK2, AK4, AKAP1, AKR7A2, AKT1, AKT1S1, ALCAM, ALDH18A1, ALDH1B1, ALDH4A1, ALDH6A1, ALDH7A1, ALDH9A1, ALDOA, ALG1, ALG12, ALG2, ALG3, ALG8, ALKBH4, ALKBH5, AMD1, AMMECR1L, AMZ2, ANAPC1, ANAPC13, ANAPC15, ANK3, ANKEF1, ANKH, ANKRD17, ANKRD28, ANKRD40, ANXA7, AP1AR, AP1B1, AP1M2, AP1S1, AP3M1, APEH, APEX1, APEX2, APH1A, APLN, APLP2, APMAP, APOO, APPL2, APRT, APTX, AQP3, AR, ARAF, ARCN1, ARF1, ARF3, ARF5, ARF6, ARFGAP2, ARFGAP3, ARFGEF2, ARFGEF3, ARFIP2, ARHGAP32, ARHGAP6, ARHGDIA, ARHGEF12, ARHGEF26, ARHGEF37, ARHGEF5, ARHGEF9, ARID2, ARIH1, ARL6IP1, ARL8A, ARMC6, ARMCX5, ARPC1A, ARRDC1, ARSD, ASB7, ASB8, ASMTL, ASRGL1, ASTN2, ATF6B, ATF7, ATG13, ATG4D, ATG9A, ATIC, ATMIN, ATP11B, ATP13A1, ATP1A1, ATP2A2, ATP2C1, ATP5F1A, ATP5F1B, ATP5F1D, ATP5IF1, ATP5MC2, ATP5MC3, ATP5PD, ATP6AP1, ATP6V0A1, ATP6V0C, ATP6V0E2, ATP6V1F, ATP6V1G1, ATP8B1, ATP9A, ATPAF1, ATPAF2, ATRAID, ATRN, ATXN10, ATXN2, ATXN7L3B, AURKAIP1, AVL9, B3GALT6, B3GAT3, B4GALT2, B4GALT3, B4GAT1, BABAM1, BAD, BAG6, BAIAP2, BAIAP2L1, BAP1, BAZ2A, BBX, BCAM, BCAP31, BCAT2, BCDIN3D, BCKDHA, BCKDK, BCL2L13, BCL7A, BCL9, BCOR, BDH1, BECN1, BEND3, BET1L, BHLHA15, BIK, BLCAP, BLOC1S3, BLOC1S4, BLTP2, BLTP3A, BMPR1B, BMS1, BNIP3, BPNT2, BRAF, BRAP, BRD2, BRD3, BRD3OS, BRI3, BRI3BP, BSCL2, BSDC1, BSG, BTBD2, BTBD6, BTD, BUD23, BYSL, C11orf52, C11orf68, C11orf71, C15orf61, C19orf53, C1orf116, C1orf122, C1orf21, C1orf210, C1orf56, C2orf68, C5orf15, C5orf24, C6orf120, C6orf132, C6orf89, C8orf33, C8orf82, C9orf152, CAB39L, CACFD1, CADPS2, CALM3, CALR, CAMKK2, CAMLG, CAMSAP1, CAMSAP3, CANT1, CANX, CAPNS1, CAPRIN1, CARS2, CASC3, CASZ1, CBLL1, CBR4, CBS, CBX4, CBY1, CCDC120, CCDC124, CCDC127, CCDC22, CCDC47, CCDC6, CCDC71, CCDC85C, CCDC86, CCND1, CCNI, CCNT1, CCNY, CCT3, CCT7, CD24, CD2AP, CD320, CD46, CD9, CD99, CDC50B, CDH1, CDIPT, CDK13, CDK16, CDK19, CDK2AP1, CDK2AP2, CDK4, CDS1, CDYL2, CELF1, CENPN, CEP170B, CERS2, CERS4, CERS6, CFAP20, CFAP263, CFAP298, CHCHD10, CHCHD2, CHCHD4, CHCHD5, CHD6, CHD8, CHERP, CHID1, CHMP2A, CHMP3, CHP1, CHPT1, CHRNA2, CHST14, CHTF8, CHTOP, CIAO1, CIAO3, CIAPIN1, CIB1, CILK1, CIPC, CISD3, CITED2, CIZ1, CKAP5, CKB, CLCC1, CLCN3, CLDN12, CLDN3, CLDN4, CLDN7, CLGN, CLIP1, CLN3, CLNS1A, CLOCK, CLPB, CLPP, CLPTM1, CLPTM1L, CLSTN1, CLTC, CMTM4, CNBP, CNDP2, CNNM3, CNOT1, CNOT11, CNOT4, CNOT6, CNOT9, CNP, CNPPD1, CNPY2, COA3, COA4, COASY, COBL, COG1, COG5, COG7, COG8, COMTD1, COPA, COPB2, COPE, COPG1, COPRS, COPS6, COPS7A, COPZ1, COQ4, COQ6, COQ7, COQ8A, COQ9, CORO1B, CORO2A, COX17, COX5A, COX6B1, COX8A, CPT2, CPTP, CRAT, CRB3, CREB3, CREB3L2, CREB3L4, CRELD1, CRELD2, CRNKL1, CRYL1, CS, CSDE1, CSNK1A1, CSNK1D, CSNK1E, CSNK2A1, CSNK2B, CSTF1, CTBP1, CTCF, CTDSP1, CTDSPL, CTNNA1, CTNNBIP1, CTNND1, CTSF, CTTN, CUEDC2, CUTA, CUX1, CYB561, CYB561A3, CYB561D2, CYB5B, CYB5D1, CYB5D2, CYC1, CYFIP1, CYP51A1, DAAM1, DAG1, DAP3, DARS1, DAZAP1, DBNDD1, DBR1, DCAF1, DCAF10, DCAF11, DCAF16, DCAF6, DCAF7, DCAKD, DCP1A, DCTN2, DCTN3, DCTN4, DCTN5, DCTPP1, DCXR, DDA1, DDAH1, DDB1, DDI2, DDOST, DDR1, DDT, DDX21, DDX42, DDX49, DDX54, DEAF1, DEDD, DELE1, DENND11, DENND1A, DENR, DERL1, DFFA, DGCR2, DGKE, DGUOK, DHCR7, DHPS, DHRS13, DHRS3, DHRS4, DHRS7, DHRSX, DHTKD1, DHX15, DHX30, DHX33, DIABLO, DIP2B, DLAT, DLD, DLG3, DLST, DLX1, DNAAF5, DNAJA1, DNAJA2, DNAJA3, DNAJA4, DNAJB1, DNAJB12, DNAJB2, DNAJC14, DNAJC16, DNAJC30, DNAJC4, DNAJC5, DNAJC7, DNAL4, DNASE2B, DNPEP, DNPH1, DOLK, DOLPP1, DOP1B, DPAGT1, DPCD, DPF2, DPH2, DPM2, DPP3, DPP7, DRAP1, DRG2, DROSHA, DSP, DTD1, DUS1L, DUSP16, DYNC1H1, DYNLL2, DYNLRB1, EAF1, EARS2, EBNA1BP2, EBP, ECE1, ECH1, ECI1, ECI2, ECPAS, ECSIT, EDARADD, EDC3, EDF1, EEF2, EEF2KMT, EEFSEC, EFNA1, EHF, EHMT1, EI24, EID1, EIF1AD, EIF2AK1, EIF2AK3, EIF2AK4, EIF2B1, EIF2B5, EIF2S3, EIF3B, EIF3D, EIF3F, EIF3G, EIF3I, EIF4A1, EIF4B, EIF4G1, EIF4G3, EIF4H, EIF5A, EIPR1, ELAPOR1, ELAVL1, ELK1, ELK4, ELL2, ELMO2, ELOA, ELOB, ELOF1, ELOVL1, ELOVL5, ELP1, EMC1, EMC10, EMC4, EMD, EMSY, ENDOG, ENOPH1, ENSA, ENTPD5, ENTPD6, ENTREP3, EPB41L4B, EPB41L5, EPCAM, EPM2AIP1, EPN2, EPN3, ERAL1, ERCC1, ERCC3, ERG28, ERGIC1, ERGIC3, ERI3, ERN1, ERP29, ESRP1, ESRP2, ETFDH, EXD2, EXOSC10, EXOSC4, EXOSC6, EXT2, EZR, FAAH, FAAP20, FAF2, FAHD1, FAM110A, FAM117B, FAM120A, FAM120AOS, FAM120B, FAM168B, FAM174A, FAM174B, FAM174C, FAM199X, FAM20B, FAM234A, FAM241B, FAM53C, FAM89B, FAM8A1, FANCF, FARSA, FASN, FASTKD5, FAXC, FBP1, FBRS, FBXL14, FBXO21, FBXO25, FBXO28, FBXO3, FBXO34, FBXO38, FBXO42, FBXO46, FBXW11, FBXW5, FBXW9, FEM1C, FH, FHIP1A, FIBP, FITM2, FKBP2, FKBP4, FKBP5, FLAD1, FLNB, FLYWCH2, FN3K, FNBP1L, FOXA1, FOXJ3, FOXK2, FOXO3, FOXP1, FOXRED2, FPGS, FRK, FTSJ1, FUBP3, FUNDC1, FXR2, G3BP1, G3BP2, G6PC3, GABPB1, GADD45G, GADD45GIP1, GALNT11, GALNT7, GAMT, GANAB, GAPDH, GATA2, GCAT, GCC1, GCDH, GCSH, GDE1, GDF15, GDI1, GDPGP1, GEMIN4, GEMIN8, GET3, GFER, GFM1, GFPT1, GID8, GIGYF2, GLB1L2, GLE1, GLO1, GLTP, GLUD1, GLYR1, GMEB2, GMPR, GNA11, GNAS, GNB1, GNB2, GNE, GNL2, GNL3, GNL3L, GNMT, GOLGA5, GOLGB1, GOLM1, GOLPH3, GOLPH3L, GORASP1, GORASP2, GOSR1, GOSR2, GOT1, GOT2, GPAA1, GPD1L, GPD2, GPI, GPKOW, GPN2, GPR107, GPR108, GPR137, GPS1, GPT2, GPX4, GRAMD1A, GRHL2, GRHPR, GRIN3A, GRINA, GRPEL1, GRSF1, GRWD1, GSK3A, GSK3B, GSPT1, GSR, GSS, GTF3C1, GTF3C2, GTF3C4, GTF3C6, GTPBP4, GTPBP6, GUCY1A1, GYS1, H1-0, H1-10, H2AJ, H2AZ2, HACD2, HACD3, HADHA, HADHB, HAGH, HAPSTR1, HAX1, HCFC1R1, HDAC1, HDAC11, HDAC3, HDHD2, HDHD5, HDLBP, HEATR5B, HEBP2, HECTD4, HES1, HGH1, HIBADH, HID1, HIGD2A, HINT2, HINT3, HIPK2, HIVEP1, HK1, HLCS, HM13, HMG20B, HMGCR, HMGXB3, HMOX2, HNRNPA0, HNRNPAB, HNRNPF, HNRNPK, HNRNPL, HNRNPR, HOMER2, HOMEZ, HOXA10, HOXA13, HOXB13, HPN, HS1BP3, HSD17B1, HSD17B10, HSD17B4, HSF1, HSP90AB1, HSPA1B, HSPA5, HSPA9, HSPBP1, HSPD1, HSPE1, HUS1, HUWE1, HYOU1, HYPK, IARS2, ICA1, IDH1, IDH3A, IDH3G, IFRD2, IFT22, IFT27, IFT54, IGF1R, IGSF8, ILF3, IMP3, IMP4, IMPDH2, INCA1, INTS14, INTS15, INTS5, IP6K1, IP6K2, IPO13, IPO4, IRAK1, IRF2BP1, IRF2BPL, IRF6, IRX3, ISG20L2, ISOC2, IVD, JADE1, JADE3, JAGN1, JMJD4, JMJD8, JUND, JUP, KARS1, KAT14, KAT8, KATNIP, KBTBD4, KCMF1, KCNN2, KCTD13, KCTD18, KCTD3, KCTD5, KDELR1, KDF1, KDM1A, KDM3B, KDM4A, KDM4B, KDM5B, KDM5C, KDM6A, KEAP1, KHDRBS1, KHSRP, KIAA0319L, KIAA1191, KIAA1549, KIAA2013, KIF1B, KIF21A, KIF3B, KIF5C, KIFBP, KLC2, KLF15, KLF3, KLHDC10, KLHDC3, KLHDC9, KLHL11, KLHL12, KLHL23, KLHL26, KLK2, KLK3, KLK4, KMT5A, KMT5B, KNOP1, KPNA6, KPNB1, KRT18, KRTCAP2, KRTCAP3, KXD1, L3MBTL2, LAMTOR1, LANCL1, LARP1, LARP4, LARP4B, LARS2, LAS1L, LATS1, LBH, LCLAT1, LCMT1, LCMT2, LDLRAD3, LDLRAP1, LEO1, LETM1, LIG3, LMAN2L, LMBR1, LMTK2, LONP2, LPCAT3, LRATD2, LRFN1, LRIF1, LRIG1, LRP11, LRP3, LRRC26, LRRC41, LRRC58, LRRC8A, LRRC8B, LRTOMT, LSM14B, LSM4, LSS, LTAP1, LTBR, LUC7L2, LYPD3, LYPLA2, LYRM1, LYSET, MACIR, MACO1, MACROD1, MAF1, MAGED1, MAIP1, MALSU1, MAML1, MAML3, MANEAL, MANF, MANSC1, MAOA, MAP2K2, MAP3K5, MAP7, MAPK8IP1, MAPK9, MAPKAP1, MAPRE3, MARCKSL1, MARK2, MARVELD2, MAVS, MAZ, MBLAC2, MBOAT2, MBOAT7, MBTPS2, MCAT, MCCC1, MCCC2, MCFD2, MDH2, MEAF6, MED1, MED13L, MED16, MED19, MED22, MED26, MED29, MED8, MED9, MEN1, MEPCE, METAP2, METRN, METTL16, METTL25B, METTL26, MEX3D, MFAP1, MFAP3, MGRN1, MIA3, MID2, MIEF1, MIEF2, MIEN1, MIF, MIMS2, MKNK2, MKRN1, MKRN2, MLEC, MLF2, MLLT1, MLST8, MLX, MMAB, MMUT, MOAP1, MOCS3, MOGS, MON1A, MOSPD3, MPG, MPI, MPND, MPST, MPV17L2, MPZL1, MRFAP1, MRPL12, MRPL20, MRPL21, MRPL23, MRPL24, MRPL28, MRPL3, MRPL36, MRPL37, MRPL38, MRPL4, MRPL41, MRPL45, MRPL49, MRPL51, MRPL53, MRPL55, MRPL57, MRPL9, MRPS12, MRPS14, MRPS16, MRPS17, MRPS18A, MRPS18B, MRPS2, MRPS24, MRPS26, MRPS30, MRPS34, MRPS35, MRTFB, MRTO4, MSI1, MSI2, MSRB2, MSTO1, MTA2, MTA3, MTCH1, MTCH2, MTCL2, MTFR1L, MTG2, MTLN, MTMR12, MTMR4, MTPN, MTRFR, MUL1, MVK, MXD4, MYC, MYDGF, MYG1, MZT2A, MZT2B, NAA20, NAA30, NAA50, NAA60, NAAA, NAALADL2, NACA, NACC1, NADK2, NAF1, NAIF1, NALF2, NANS, NAPA, NAT10, NAXE, NBR1, NCAPD3, NCBP2, NCDN, NCLN, NCOA2, NCOA5, NCOA6, NCSTN, NDRG1, NDRG3, NDUFA10, NDUFA13, NDUFA7, NDUFA8, NDUFAF3, NDUFB10, NDUFB11, NDUFB4, NDUFB7, NDUFC1, NDUFS1, NDUFS2, NDUFS3, NDUFS5, NDUFS6, NDUFS8, NDUFV1, NDUFV3, NECAB3, NECAP1, NECTIN2, NEDD4L, NEDD8, NEK4, NELFB, NELFCD, NET1, NF2, NFIB, NFIC, NFIX, NFKBIL1, NFS1, NFX1, NFYA, NFYC, NGRN, NHERF1, NHERF2, NHP2, NHSL3, NIBAN2, NIF3L1, NIPA1, NIPSNAP1, NKIRAS2, NKX3-1, NME4, NMRAL1, NOA1, NOB1, NOL6, NOLC1, NOMO1, NOMO2, NOP2, NOTCH2, NPDC1, NPIPA1, NPRL2, NPRL3, NR2F6, NR3C2, NRARP, NSD1, NSDHL, NSF, NSMCE1, NSUN2, NT5DC1, NTMT1, NUBP1, NUBP2, NUDC, NUDCD3, NUDT16, NUDT16L1, NUDT19, NUDT22, NUDT4, NUDT9, NUMA1, NUP188, NUP210, NUP93, NUP98, NUPR1, NUTF2, OAZ2, OAZ3, OCEL1, OCLN, OCRL, ODC1, OGDH, OGFOD3, OPHN1, OR51E1, ORAI3, ORMDL2, OSBP, OSBPL2, OTUB1, OTUD5, OXA1L, OXLD1, OXSR1, P2RX4, P4HB, P4HTM, PAAF1, PABPC1, PABPC4, PACS1, PAFAH2, PAIP2B, PAK4, PALS1, PARD3, PARD6B, PARG, PARP1, PARP16, PARS2, PBX3, PCBD1, PCBP2, PCCB, PCDHB11, PCGF2, PCYOX1, PCYT2, PDAP1, PDCD2L, PDCD4, PDCD6, PDCL, PDCL3, PDE12, PDE3B, PDE9A, PDF, PDHA1, PDHB, PDHX, PDIA3, PDIA4, PDIA5, PDIA6, PDIK1L, PDLIM5, PDP2, PDPK1, PDSS2, PDXDC1, PDZRN3, PEBP1, PEF1, PELI3, PELO, PEMT, PES1, PET117, PEX10, PEX11A, PEX11B, PEX12, PEX13, PEX19, PEX39, PEX5, PEX6, PEX7, PFDN2, PGAM5, PGAP6, PGLS, PGRMC2, PHB1, PHF12, PHF2, PHF20, PHF8, PHKA1, PHLPP1, PHPT1, PI4KB, PIERCE1, PIGH, PIGM, PIGO, PIGP, PIGQ, PIGS, PIGU, PIGV, PIK3R2, PIM3, PIN1, PINK1, PIP4K2B, PIP4K2C, PIP5K1A, PITHD1, PITPNA, PITRM1, PKN1, PKP3, PKP4, PLA2G12A, PLAA, PLD6, PLEKHA3, PLEKHB2, PLPP1, PLPP6, PLPPR2, PM20D2, PMEPA1, PMF1, PMPCA, PMS2, PMVK, PNKD, PNPLA4, PNPO, PODXL2, POFUT1, POLD2, POLDIP2, POLDIP3, POLE3, POLR1A, POLR2C, POLR2D, POLR3A, POLR3E, POLR3H, POLR3K, POM121C, POMGNT1, POMK, POP7, PPCS, PPDPF, PPFIA1, PPIA, PPIB, PPM1A, PPM1B, PPM1H, PPME1, PPP1R11, PPP1R13B, PPP1R14B, PPP1R15B, PPP1R26, PPP1R37, PPP1R3D, PPP1R7, PPP1R8, PPP2CA, PPP2R1A, PPP2R2D, PPP2R5D, PPP3CA, PPP5C, PQBP1, PRAC2, PRCC, PRDX2, PRDX5, PRDX6, PREB, PREPL, PRKACA, PRKAG1, PRKAG2, PRKAR2A, PRKCD, PRKCSH, PRKD1, PRMT1, PRMT5, PRMT6, PRPF19, PRPF31, PRPF4, PRPF6, PRPF8, PRR15L, PRRC1, PRRC2A, PRRC2B, PRRT3, PRSS8, PRUNE1, PSEN2, PSKH1, PSMB4, PSMB5, PSMB7, PSMC4, PSMC5, PSMD11, PSMD2, PSMD3, PSMD4, PSMD5, PSMD6, PSMD7, PSMD8, PSMF1, PTBP1, PTCD1, PTGES2, PTGR1, PTGR3, PTOV1, PTPA, PTPN1, PTPRA, PTPRF, PTPRJ, PTRH1, PTRH2, PTRHD1, PTTG1IP, PUDP, PUM1, PURB, PWP1, PWWP2B, PXMP4, PYCR1, PYCR2, PYCR3, PYGB, PYGO2, PYM1, QDPR, QPCTL, QRICH1, RAB10, RAB11A, RAB11B, RAB18, RAB1B, RAB21, RAB25, RAB3A, RAB3B, RAB3D, RAB40B, RAB40C, RAB4A, RAB5B, RAB6B, RAB7A, RAB9A, RABEP1, RABL6, RAC3, RACK1, RAD23A, RAD23B, RAF1, RALBP1, RALGAPB, RALGDS, RAMAC, RANBP2, RASEF, RASSF8, RAVER1, RBM10, RBM12, RBM15B, RBM18, RBM23, RBM27, RBM4, RBM47, RBM8A, RCC1L, RCN1, RDH11, RDH13, RDH14, RELA, REPIN1, REPS2, RER1, RERE, RETREG2, RETREG3, REXO4, RFT1, RGMB, RGP1, RHBDD2, RHNO1, RHOD, RHOU, RHPN2, RIC8A, RIOX2, RIPK2, RITA1, RMND5B, RNF10, RNF103, RNF121, RNF126, RNF14, RNF141, RNF167, RNF181, RNF187, RNF20, RNF208, RNF25, RNF4, RNF40, RNF41, RNPEP, RNPS1, RPL13, RPL19, RPL29, RPL3, RPL36, RPL4, RPN1, RPN2, RPP25L, RPRD1B, RPRD2, RPS15, RPS2, RPS6KB1, RPUSD1, RPUSD2, RRN3, RRP36, RRP7A, RRP9, RRS1, RSL1D1, RSPH3, RTF1, RTF2, RTL10, RTL6, RTL8A, RUNDC1, RUSF1, RUVBL1, RWDD2A, RYBP, SAC3D1, SACK1H, SAMD4B, SAR1B, SAYSD1, SCAF1, SCAMP1, SCAMP2, SCAMP3, SCAMP4, SCAND1, SCAP, SCARB1, SCARB2, SCD, SCMH1, SCYL1, SDE2, SDHC, SEC13, SEC16A, SEC22B, SEC22C, SEC23B, SEC23IP, SEC24B, SEC24C, SEC61A1, SEC61B, SEC63, SECISBP2, SEH1L, SEL1L, SELENON, SENP8, SEPHS1, SEPHS2, SERINC3, SERINC4, SERP1, SERPINB6, SET, SETD1B, SETD5, SETD7, SF1, SF3B2, SF3B3, SF3B4, SGMS1, SGPL1, SGPP1, SGTA, SH3BP4, SH3RF1, SHROOM2, SHROOM3, SIAH1, SIGMAR1, SIL1, SIM2, SIN3A, SIX1, SIX4, SLAIN2, SLC11A2, SLC12A2, SLC19A1, SLC19A2, SLC22A23, SLC22A5, SLC23A2, SLC25A1, SLC25A10, SLC25A11, SLC25A13, SLC25A22, SLC25A23, SLC25A25, SLC25A28, SLC25A3, SLC25A33, SLC25A38, SLC25A39, SLC25A4, SLC25A6, SLC27A4, SLC29A2, SLC2A12, SLC2A4RG, SLC33A1, SLC35A2, SLC35B1, SLC35B2, SLC35B4, SLC35E1, SLC35E3, SLC35F2, SLC35H1, SLC37A3, SLC39A10, SLC39A3, SLC39A6, SLC39A7, SLC39A9, SLC41A1, SLC41A3, SLC44A4, SLC45A3, SLC46A1, SLC49A4, SLC6A8, SLC71A1, SLC9A2, SLC9A7, SMAD4, SMAD5, SMARCA4, SMARCAL1, SMARCC1, SMARCD2, SMARCE1, SMCO4, SMCR8, SMG7, SMG8, SMIM10L1, SMIM14, SMIM15, SMIM29, SMIM31, SMIM7, SMPD2, SMPD4, SMS, SMU1, SMYD5, SNAP47, SNAPC2, SND1, SNIP1, SNN, SNRNP200, SNRNP25, SNRNP35, SNRNP40, SNRPA, SNRPC, SNRPE, SNRPF, SNRPN, SNTA1, SNU13, SNX1, SNX17, SNX27, SOCS2, SORD, SOX12, SOX9, SP1, SPATA13, SPATA2, SPATC1L, SPCS1, SPCS2, SPDEF, SPIN1, SPIN2B, SPIN4, SPINT1, SPINT2, SPOCK1, SPON2, SPOP, SPPL3, SPR, SPRYD7, SPTBN2, SPTY2D1, SREBF1, SREBF2, SRM, SRP54, SRP68, SRPK2, SRPRA, SRRM1, SRRT, SRSF8, SRSF9, SRXN1, SSBP3, SSNA1, SSR2, SSRP1, SSU72, ST13, ST14, STAMBP, STAP2, STAU1, STEAP2, STIP1, STK16, STK35, STK39, STRAP, STRBP, STRN4, STT3A, STUB1, STX19, STX3, STX5, STYK1, STYXL1, SUDS3, SUGP1, SUMF1, SUMO3, SUN1, SUOX, SUPV3L1, SURF2, SURF4, SWI5, SWSAP1, SYAP1, SYNGR2, SYNJ2, SYNJ2BP, SYPL1, SYS1, SYVN1, SZRD1, TAB3, TACSTD2, TADA2B, TADA3, TAF10, TAF4, TAF5L, TAF6L, TALDO1, TARS2, TASOR2, TATDN2, TBC1D14, TBC1D25, TBC1D4, TBC1D8, TBL1X, TBL2, TBX1, TBX3, TC2N, TCAF1, TCEAL4, TCF20, TCFL5, TCOF1, TCTA, TCTN1, TCTN2, TCTN3, TDRKH, TESK1, TESMIN, TEX2, TEX261, TEX264, TFAP2A, TFAP2C, TFAP4, TFCP2, TFG, THAP4, THEM6, THRAP3, THUMPD1, THUMPD3, TIGD6, TIMM10, TIMM13, TIMM17B, TIMM22, TIMM44, TIRAP, TJP1, TKT, TLCD1, TLE1, TLE3, TLE5, TLK1, TM7SF2, TM9SF1, TM9SF2, TM9SF3, TM9SF4, TMBIM6, TMC4, TMC5, TMCC3, TMCO1, TMCO4, TMED10, TMED3, TMED4, TMED7, TMEM11, TMEM115, TMEM120A, TMEM123, TMEM129, TMEM132A, TMEM134, TMEM135, TMEM141, TMEM147, TMEM161A, TMEM167B, TMEM177, TMEM179B, TMEM184C, TMEM185B, TMEM186, TMEM192, TMEM203, TMEM205, TMEM209, TMEM222, TMEM223, TMEM238, TMEM245, TMEM248, TMEM25, TMEM250, TMEM254, TMEM259, TMEM268, TMEM33, TMEM38A, TMEM39A, TMEM41A, TMEM41B, TMEM54, TMEM69, TMEM87A, TMEM9, TMEM97, TMPRSS2, TMTC2, TMTC4, TMUB1, TMX2, TOB1, TOB2, TOLLIP, TOM1L1, TOM1L2, TOMM34, TOMM40, TOR2A, TOX4, TPD52, TPI1, TPRA1, TPRG1L, TPRN, TRAF4, TRAF7, TRAP1, TRAPPC4, TRAPPC5, TRAPPC6A, TREX1, TRIB1, TRIM14, TRIM24, TRIM27, TRIM28, TRIM32, TRIM33, TRIM36, TRIM4, TRIM68, TRIR, TRMT112, TRMT61A, TRPC4AP, TRPT1, TRRAP, TSC22D1, TSC22D4, TSEN34, TSFM, TSG101, TSKU, TSLIG3C, TSPAN1, TSPAN13, TSPAN17, TSPAN9, TSPYL1, TSPYL4, TSR1, TSR2, TSR3, TSSC4, TSTD1, TTC19, TTC38, TTC5, TTC8, TTLL12, TUBB4B, TUBGCP2, TUFM, TULP3, TUSC1, TUSC2, TUT1, TUT7, TXLNA, TXN, TXN2, TXNDC11, TXNDC15, TXNL4A, TXNRD2, TYSND1, U2AF2, UAP1, UBA1, UBALD1, UBAP1, UBAP2L, UBE2D4, UBE2E2, UBE2G1, UBE2H, UBE2I, UBE2J1, UBE2J2, UBE2M, UBE2Q1, UBE2R2, UBE2Z, UBE3B, UBE4B, UBFD1, UBIAD1, UBN1, UBN2, UBQLN1, UBQLN2, UBQLN4, UBTF, UBXN6, UCK1, UCK2, UFC1, UGDH, ULK2, UMPS, UNC119, UNC119B, UNC13B, UNC45A, UPF1, UQCC4, UQCRC1, UQCRC2, URI1, USE1, USF3, USP10, USP19, USP21, USP22, USP30, USP38, USP43, USP5, USP54, USP7, VAMP2, VAPA, VAPB, VARS1, VCF1, VCP, VDAC1, VDAC2, VEZT, VHL, VIPR1, VKORC1L1, VMA12, VMA22, VPS26B, VPS28, VPS35, VPS37C, VPS4A, VPS51, VPS52, VPS72, VRK3, WAC, WASF3, WASL, WBP1, WBP11, WBP2, WDR13, WDR18, WDR20, WDR3, WDR43, WDR45, WDR45B, WDR5, WDR5B, WDR77, WDR82, WDR83OS, WIPI2, WIZ, WRNIP1, WSB2, WWC1, XAB2, XBP1, XPNPEP3, XPO6, XTBD1, YARS1, YIF1A, YIF1B, YIPF1, YIPF2, YIPF3, YIPF6, YKT6, YRDC, YTHDF1, YTHDF2, YTHDF3, YWHAE, YWHAG, YWHAQ, YY1, YY1AP1, YY2, ZBED6, ZBTB10, ZBTB11, ZBTB16, ZBTB21, ZBTB3, ZBTB37, ZBTB42, ZBTB43, ZBTB45, ZBTB7B, ZC3H14, ZDHHC12, ZDHHC24, ZDHHC5, ZDHHC9, ZER1, ZFP64, ZFP91, ZFPL1, ZFR, ZG16B, ZKSCAN1, ZMIZ1, ZMPSTE24, ZMYND11, ZMYND19, ZNF134, ZNF174, ZNF205, ZNF213, ZNF217, ZNF229, ZNF256, ZNF263, ZNF274, ZNF275, ZNF384, ZNF408, ZNF414, ZNF462, ZNF48, ZNF503, ZNF518B, ZNF524, ZNF543, ZNF580, ZNF613, ZNF622, ZNF623, ZNF629, ZNF652, ZNF687, ZNF689, ZNF764, ZNF768, ZNF771, ZNF777, ZNF787, ZNF830, ZNF875, ZNG1A, ZNHIT2, ZNRD2, ZSWIM1, ZXDA, ZXDB
Column: 42003_2023_4795_MOESM4_ESM.xlsx-Figure_3b-Unnamed_13
Caption: derived from public resources. These resources are provided within the article and as follows. (**1**)  Supplementary Data 1

Paper: PMC10104859 (part 1 of 2)
